Paper: PMC9394397
Gene lists read by software from the paper's tables and supplementary files (Rummagene). Names were converted to human gene symbols, whatever the organism studied; row order is not kept.

Column: cd-21-0669_supp.xlsx-Table_5-Unnamed_11
Caption: Click here for additional data file
Genes (121): ACE, ADAM12, ADAMTS5, ADCY10, ADNP, AGGF1, ALDH7A1, APAF1, APC, ARHGAP6, ARHGEF39, ATP5MF-PTCD1, B4GALT5, BLTP1, CD46, CD79A, CDC27, CDH5, CEP290, CLPX, COL16A1, CRYBB3, CT47B1, CWC27, DAXX, DCDC1, DIDO1, DNAH17, ECM2, ESR1, ESRRB, EXOC8, EXT1, FAM227B, FAM53C, FBXO40, FBXW7, FGA, FNDC3A, FOLR2, FSTL4, GPATCH1, GRPEL1, HCN1, HCST, HIF1A, IFT43, JMJD1C, JMJD8, KMT2D, KRAS, KRT6C, KRTAP5-2, KRTAP5-5, LDLR, LINGO1, LMBRD2, LRRD1, LTBP2, MATCAP2, MDGA1, MEN1, MSANTD3, MSANTD4, MTMR2, MYO1C, MYOM1, NANS, NBN, NEB, NEK2, NOBOX, NOC4L, NR4A2, NUMA1, NUP50, OGT, OLFML2B, OR4D5, OR51I2, OR56B1, OR5P3, OSBPL8, PGBD4, PHYH, PM20D2, PRKACB, PROM2, PRRC2C, PTAFR, PTGDR, PTPN3, RB1, RBM5, RNASE4, RNF113A, RNF180, RNF213, RPS3A, RTN3, SASH3, SH3BP4, SLC22A17, SLC9A6, SMCHD1, SPTBN5, TBC1D13, TMEM147, TNXB, TP53, TXNDC5, VASH2, VRTN, WIPF3, YWHAB, ZNF419, ZNF43, ZNF831, ZSCAN16, ZSWIM6, ZSWIM8

Column: cd-21-0669_supp.xlsx-Table_8-Supplementary_Table_S8_Gene_selection_for_targeted_gene_sequencing
Caption: Click here for additional data file
Genes (73): APC, ARID1A, ARID1B, ATRX, BCOR, BRAF, BRCA2, C19orf12, CCNE1, CDC42BPB, CDKN2A, CHEK2, CHKB, CLIC6, CTNNB1, DAXX, DEPDC5, DIS3L2, DSPP, DST, ELF3, ERBB2, ERBB3, FANCA, FANCE, FANCF, FANCG, FANCI, FAT1, FAT2, FAT4, FBXW7, HMCN1, KDM6A, KLF7, KMT2C, KRAS, KRT2, KRTAP5-2, LCE1F, MEN1, MLH1, MSH4, MSH6, MUTYH, MYC, NOS2, PHF2, PIK3CA, PLEKHF1, POLA1, POLE, POLH, POLK, POP4, PRRC2A, PSIP1, PTEN, RB1, RBMXL3, ROBO2, SETD2, SLIT2, SMAD4, SPRR3, STK11, TP53, TSC2, UQCRFS1, URGCP, URI1, VHL, ZNF292

Column: cd-21-0669_supp.xlsx-Table_9-Unnamed_11
Caption: Click here for additional data file
Genes (63): APC, ARID1A, ARID1B, ATRX, BCOR, BRAF, BRCA2, C19orf12, CDC42BPB, CDKN2A, CHEK2, CHKB, CTNNB1, DAXX, DEPDC5, DIS3L2, DSPP, DST, ELF3, ERBB2, ERBB3, FANCA, FANCE, FANCG, FANCI, FAT1, FAT2, FAT4, FBXW7, FN1, HMCN1, KDM6A, KMT2C, KMT2D, KRAS, KRT2, LCE1F, MEN1, MLH1, MSH4, MSH6, NOS2, PHF2, PIK3CA, POLA1, POLE, POLH, POLK, PRRC2A, PSIP1, PTEN, RB1, ROBO2, SETD2, SLIT2, SMAD4, STK11, TP53, TSC2, URGCP, URI1, VHL, ZNF292

Column: cd-21-0669_supp.xlsx-Table_10-Unnamed_11
Caption: Click here for additional data file
Genes (49): APC, ARID1A, ARID1B, ATRX, BCOR, BRCA2, CDKN2A, CHKB, CTNNB1, DAXX, DEPDC5, DIS3L2, DSPP, DST, ELF3, ERBB2, ERBB3, FANCA, FANCF, FANCG, FAT1, FAT2, FAT4, FBXW7, FN1, HMCN1, KMT2C, KRAS, MEN1, MSH4, NOS2, PIK3CA, POLA1, POLE, POLK, PRRC2A, PSIP1, PTEN, RB1, ROBO2, SLIT2, SMAD4, STK11, TP53, TSC2, URGCP, URI1, VHL, ZNF292

Column: cd-21-0669_supp.xlsx-Table_11-Supplementary_Table_S11_Significantly_mutated_genes_in_NECs_of_the_gastrointestinal_system
Caption: Click here for additional data file
Genes (13): APC, CCNE1, CDKN2A, DCAF11, ELF3, ERBB3, KRAS, MYC, N4BP2L2, RB1, SERPINI1, SMAD4, TP53

Column: cd-21-0669_supp.xlsx-Table_12-Supplementary_Table_S12_Significantly_mutated_genes_in_NETs_of_the_gastrointestinal_system
Caption: Click here for additional data file
Genes (9): ATRX, DAXX, DEPDC5, MEN1, RPS2, RRBP1, TP53, TSC2, VHL

Column: cd-21-0669_supp.xlsx-Table_17-Unnamed_6
Caption: Click here for additional data file
Genes (6): APC, EPHB2, FANCG, MAD1L1, PALB2, VHL

Column: cd-21-0669_supp.xlsx-Table_18-Unnamed_11
Caption: Click here for additional data file
Genes (587): A3GALT2, ABCA10, ABCA3, ABCB4, ABHD17B, ACACA, ACAN, ACCSL, ACOT9, ACOX1, ACTBL2, ACTN1, ACTRT1, ADAM12, ADAM17, ADAMTS16, ADAMTS18, ADGB, ADGRA2, ADGRA3, ADGRE3, ADGRG1, ADGRG4, ADGRV1, ADH1B, AGTR1, AHI1, AHNAK, AKAP9, AKNA, AKR1C4, ALPP, AMFR, AMY1A, ANK2, ANKFN1, ANKRD10, ANKRD52, ANKRD60, ANO8, ANOS1, ANP32A, AP2S1, AP3B1, APC, APEX2, APP, AQR, ARHGAP33, ARHGAP44, ARHGEF7, ARID1A, ARMC12, ARSF, ASH2L, ASIC1, ASNSD1, ASPDH, ATAD3B, ATG12, ATP1A2, ATP1A3, ATP5F1B, ATP8B1, B4GALNT1, BACH1, BAIAP3, BCOR, BLM, BMP2, BPHL, C1QB, C1QTNF9B, C22orf31, C2CD2L, C2CD5, C4A, C6, C6orf163, CABIN1, CACNA1E, CAMSAP2, CAMSAP3, CAND2, CAPN14, CAPS2, CARMIL3, CASP8AP2, CAVIN3, CCDC15, CCDC150, CCDC43, CCDC7, CCNO, CCSER2, CD58, CD6, CDC27, CDC7, CDH10, CDH13, CDHR1, CDT1, CEP68, CEP85L, CHD6, CHL1, CHM, CHPF2, CHST8, CIITA, CILP2, CKAP2, CLPTM1, CNGA4, CNGB1, CNKSR1, CNNM4, CNOT10, CNR1, CNTN3, CNTN5, CNTNAP3B, CNTNAP5, CNTROB, COBLL1, COL17A1, COL1A1, COL5A3, CPB2, CPZ, CRACR2A, CREB3L1, CREBBP, CRHR2, CRMP1, CRTC1, CSMD1, CSMD2, CSMD3, CSN1S1, CTBP1, CTNNA2, CTNNA3, CWC25, CXCR4, CYP4Z1, DAPK1, DBF4, DBX1, DDX17, DENND1B, DHX15, DHX36, DIAPH2, DIS3L2, DISP1, DMBX1, DMD, DNAJC6, DNM2, DNMT1, DNMT3A, DOCK10, DOP1B, DPT, DPYD, DSE, DSG4, DTX3L, DYRK4, E2F1, EBF3, ECPAS, EDEM3, EEF2, EFCAB5, EGLN3, ELF2, EML6, ENPP2, ENTHD1, EP300, EPB41L1, EPHB6, EPN2, EPRS1, EPS8, EYA3, F2, F5, FAM135B, FANCG, FAT4, FBXO16, FBXO44, FCRL4, FEM1B, FERRY3, FGF12, FIBP, FIG4, FKBP15, FMN1, FMN2, FNDC4, FOLH1, FOXC1, FREM3, FRS3, FSIP2, GABRR1, GAK, GAL3ST4, GALK1, GALNT6, GAP43, GDA, GEMIN5, GFRAL, GGACT, GHRHR, GLB1L, GLDC, GLI1, GLIS3, GLRA2, GLT6D1, GNG13, GOLGA4, GOSR1, GOT1L1, GPATCH2, GPR179, GRAP2, GRIK5, GRIN2A, GRIN3A, GSDMC, GTF2F1, GTF3C1, GTSE1, GUCY1B1, GUCY2F, H4C6, HBQ1, HECW1, HNRNPUL2, HOXA5, HSPA4L, HSPH1, HYDIN, IBTK, IFNGR1, IGFN1, IGLON5, IGSF11, IKZF5, IL19, IL1RAP, IL31RA, IL36R, IL37, IMPG2, INF2, INO80, INPP5B, INTS2, IPO9, IPPK, ITGAE, ITGAV, ITSN1, KCNE3, KCNJ16, KCNQ2, KDM4C, KIAA1217, KIF26B, KIF4B, KLHL7, KMT2A, KRAS, KRI1, KRT28, KRT39, KRT40, KRT73, LAMA1, LAMB4, LAMC1, LBP, LEO1, LEUTX, LIF, LIG3, LILRB1, LIMK1, LKAAEAR1, LMOD2, LRP2, LRPPRC, LRRC70, LRRC72, LRRCC1, LRTM3, MAN2A1, MAP2K2, MAP3K1, MAS1, MAST4, MCM7, MCM9, MED12L, MEDAG, MEMO1, METTL5, MFAP5, MLH3, MMP28, MNMIP1, MRPL13, MSH6, MTA1, MTF2, MTHFD1L, MTMR7, MTOR, MTPAP, MUC16, MYBPC1, MYH1, MYH4, MYO15B, MYO1C, MYO3A, MYO7A, NAA35, NACAD, NALCN, NALF1, NCOA1, NDUFS4, NECTIN1, NEK11, NELL2, NFATC1, NFU1, NKAIN3, NKTR, NKX3-1, NOL8, NOP14, NOX3, NPAS2, NPC1, NRCAM, NRSN2, NRXN3, NSD1, NUDCD3, NUDT13, NUP153, OBSCN, OC90, ODAD2, OGT, OR10K2, OR2G3, OR2K2, OR4D1, OR51D1, OR52K1, OR5M3, OR6B3, OR7G1, OSTM1, OVCH1, PAGE2B, PAH, PAN2, PATL1, PCDH17, PCDH19, PCDHB8, PCDHGA12, PCDHGC4, PCED1A, PCF11, PCMTD2, PCNT, PDE11A, PDE1C, PDGFRA, PDK2, PEX1, PGM2L1, PHF14, PHKA2, PIEZO2, PKP2, PLEC, PLEKHN1, PLXNA1, PLXNA2, PMPCA, PNPLA8, POLD2, POT1, POU4F3, PP2D1, PPARD, PPARG, PPP4R4, PRDM2, PRDM5, PRKDC, PRKN, PRMT3, PRRC2C, PRUNE2, PSMA3, PTPN11, PTPRB, PTPRF, PTPRT, PTPRZ1, PXYLP1, PYGO1, QPCTL, RAB3A, RAB3GAP2, RAD18, RAD51AP2, RALBP1, RASEF, RASGEF1C, RASSF3, RASSF8, RB1, RBM12, RBM26, REDIC1, REV3L, REXO5, RFC4, RFPL1, RIC8B, RNF208, ROBO2, RPA3, RPH3A, RPL17, RPS26, RPS6KA6, RSBN1L, RTN2, RUNX2, RXRG, RYR3, SAMTOR, SAP130, SBNO1, SCIMP, SCN11A, SCN2A, SCN3A, SCNN1G, SCP2, SDK1, SEC24B, SEC31B, SEL1L, SEMA5A, SENP3, SENP7, SETD2, SEZ6L2, SFMBT2, SH3GL3, SHKBP1, SIRT1, SLC15A1, SLC16A2, SLC25A11, SLC27A4, SLC35E3, SLC44A2, SLC5A6, SLCO1C1, SLF1, SLFN14, SMIM9, SMURF2, SMYD5, SNAP23, SNX1, SORBS2, SORL1, SOS1, SP140L, SPHKAP, SPNS2, SPTAN1, SRGAP2B, SRRM3, STAG3, STAMBP, STAT6, STAU1, STXBP5L, STYX, SUPT5H, SUPT6H, SYTL2, TAX1BP1, TBL2, TBX2, TCHH, TDRD1, TECPR2, TFAP2E, THSD7A, THSD7B, TLR6, TMC7, TMEM164, TMEM18, TMEM232, TMF1, TMX3, TNKS2, TOP1, TP53, TRPC7, TRPM1, TRPM3, TRPM7, TRPM8, TSG101, TSHR, TSPOAP1, TTC13, TTC21B, TTC34, TTN, TUT4, UBAP2L, UBR4, UNC80, USP20, USP38, USP5, VTI1B, VTN, VWA5A, WDR45, WDR46, YEATS2, ZBBX, ZBTB16, ZBTB6, ZC3H12A, ZCCHC2, ZDBF2, ZFHX3, ZMYND15, ZNF106, ZNF138, ZNF14, ZNF143, ZNF184, ZNF235, ZNF280D, ZNF333, ZNF335, ZNF37A, ZNF438, ZNF449, ZNF460, ZNF474, ZNF529, ZNF536, ZNF615, ZSWIM2, ZWILCH, ZYG11A

Column: cd-21-0669_supp.xlsx-Table_19-Unnamed_11
Caption: Click here for additional data file
Genes (115): AAGAB, ACADS, ADAMTS20, ADRA2B, ANKRD30B, AZIN1, BEND4, BLTP1, BLTP3B, C1orf74, CAMTA1, CDC14B, CDH9, CELSR1, CENPN, CHD4, CHKB, CLSTN3, CNGA1, CNPY4, COL4A3, COMMD4, CTAGE1, CTNNAL1, CYP2A6, DGKA, DHRS12, DIPK1C, DMD, DNTTIP2, EEF1A1, EHHADH, FAT2, FAT3, FCGBP, FSTL4, GBP1, GGA1, GOLGA6L2, GPI, GYS1, HCN1, HK3, HLA-DRB5, IKZF2, IL21R, IMMT, INPP5B, IQSEC3, ITGA6, ITGB4, ITPR3, KAT6B, KCNS3, KRAS, KRTAP5-2, KRTAP5-5, LGALS4, LRTM3, MAD1L1, MAP3K15, MAST3, MEI1, MET, MYO15A, MYOM1, NF1, NLRP3, NUP210L, NYX, OGDHL, OR11H7, OR2A12, OR4A15, OR51A4, OR8B8, PAPOLB, PCDHA6, PIERCE2, PKNOX2, POSTN, PRDM11, PRP4K, PTPRB, PTPRM, R3HDM2, RB1, RBMXL3, RDX, SCN7A, SDC3, SEMA6D, SLC4A5, SOST, SPTY2D1, STEAP3, STK11, STRN3, STYXL1, TAAR6, TAS2R4, TEKT4, TGM3, TMPRSS2, TP53, TPO, TRA2B, UBXN2A, URI1, USP43, ZBTB7A, ZIM2, ZNF519, ZNF534, ZNF808

Column: cd-21-0669_supp.xlsx-Table_21-Unnamed_11
Caption: Click here for additional data file
Genes (59): ACADS, ACE, ACP5, ADAMTS20, CDC14B, CENPN, CHD4, CHKB, CLSTN3, COMMD4, DGKA, FAT2, FKBP15, FSTL4, GBP1, GBP4, GGA1, GPI, HK3, HLX, INPP5B, ITGA6, ITGB4, ITPR3, KIF1A, KRAS, MAD1L1, MAP3K1, MAP3K3, MYO15A, NCOR2, NEFH, NF1, NLRP3, NR1H2, OGDHL, OR11G2, OR8B8, OSBPL3, PAPOLB, PKNOX2, POSTN, PPM1E, PRDM11, PTGER4, RB1, SCN7A, SEMA6D, SOST, SPTY2D1, STK11, TGM3, TMEM106C, TP53, TRA2B, TSPYL1, TTN, USP43, ZFTRAF1
